Paper: PMC5956961
Gene lists read by software from the paper's tables and supplementary files (Rummagene). Names were converted to human gene symbols, whatever the organism studied; row order is not kept.

Column: 12876_2018_Article_795.nxml--Unnamed_1
Caption: cellular and humoral immune markers. Subsets of inflammatory cells (CD4+ and CD8+ T cells, CD**1**)  Serum cytokines, chemokines and factors of angiogenesis analyzed in ChilSFreeCCL2CCL3CCL4CCL5CCL7CCL11CCL27CXCL1CXCL8CXCL9CXCL10CXCL12M-CSFSCFSCGFPDGFHGFFGF-bMIFsCD25ICAM-1VCAMTRAILFollistatin
Genes (13): IL5 IL3 IL17A IL6 PECAM1 IL9 IL10 VEGFA IL18 IL13 IL2 LIF IL4

Column: 12876_2018_Article_795.nxml--Unnamed_4
Genes (18): ICAM1 CXCL8 CCL11 CXCL10 CCL5 CCL7 CXCL1 CCL3 HGF CCL2 CXCL9 MIF KITLG CCL4 CCL27 CLEC11A TNFSF10 CXCL12
